Gene lists read by software from the paper's tables and supplementary files (Rummagene). Names were converted to human gene symbols, whatever the organism studied; row order is not kept.

Genes (10): CD4, CD19, CD14, FAS, IL2, CTLA4, CD8A, CD69, CD40LG, LAMP1
Column: mmc1.docx-4-Antibody

Paper: PMC8261015
